Paper: PMC11565515
Source: Rummagene, which extracts columns of genes from supplementary tables. Genes are given as human symbols even where the study used another organism, and not in the table's order.

Column: Table_1.XLSX-Differential_deg_up-gene_id
Genes (385): TRAPPC14, SIK1, TMEM74B, PAPOLB, NXNL2, GPR157, FRY, KLF16, NEU4, MSC, TRIB2, SHB, PDZK1IP1, SPRED3, DEPDC1, RAPH1, FGF11, SFMBT2, PPP1R13L, ENTPD4, LIPH, EPHA10, CSF2, ZFHX2, INA, ZG16B, ITPKA, CMKLR1, SHCBP1, TFCP2L1, BNIP3, IL21R, SACK1G, WSCD1, PCYT1B, BCOR, CCDC188, CEMIP2, CPAMD8, CLIC3, NNAT, GPRC5A, HOOK2, SLC39A14, VSNL1, IGFBP7, SARDH, DDN, KCNF1, CDC25A, GAPDH, MT1G, ROGDI, TSPO, ADGRL3, BAIAP2L2, PLA1A, ATRNL1, CXCL5, BIRC3, NOG, ARID3B, MAPK15, BATF3, CXorf38, MCHR1, PLXNA3, METTL22, TRPA1, DUSP13B, RASGRP1, ACKR1, CMYA5, FITM1, LOC112694756, ADGRG1, CCDC63, NPAS2, BACE2, TP53I11, RGS18, KCNC3, POP1, CHST15, CLDN1, OPTN, APOL5, NLGN4X, LGALS2, RTN1, DNASE1L1, TMEM161A, FGF9, EZR, GSR, HJURP, SLC2A1, S100A1, CYTIP, ASS1, LGR5, RTN4R, MACROH2A2, DIO3, CD14, SLCO2A1, LEP, PFKFB4, NPTX2, CIROZ, C13orf46, CARD9, ASPHD1, KCNS3, TTC13, NFKBIE, HCK, ELF3, THBS1, NETO2, CCDC183, NFKB2, QSOX2, FGFBP2, ADCY6, CELF5, IGFN1, SLC16A3, IGFBP2, GDPGP1, SLC26A5, KIRREL2, GALNT18, TLL2, ACHE, C11orf96, ICAM1, PLXNB3, AIM2, KCNT2, SLC8A2, SPOCK2, ADAP1, CLIC6, ALOX15B, CCL2, PISD, TMEM132B, SALL2, PPM1H, UNC5A, ANKFN1, CLDN16, DMTN, KCNE4, C6orf15, ZC3H12A, TBC1D24, PCSK6, SPINT1, FHAD1, ADGRE2, KIAA1191, CXCL3, SYNGR3, GPI, ZSWIM4, ACOT4, CCN4, RUNDC3A, DARS1, SLC7A2, DMBT1, CLDN3, TIPE1, TNS3, SLC2A6, ENO1, SNRPA, ZFYVE27, COMT, PIEZO2, B3GALT2, SAMD14, VPS37A, TNFAIP3, ABCC4, STC1, CEP104, FZD5, LHFPL2, MCTP2, PPP1R27, TPI1, CCR10, NSG1, RELT, PLEKHN1, COL4A4, LZTS3, CDC42EP3, ANGPTL6, SLC33A1, AANAT, RAB11FIP1, CAMK2B, MARVELD2, ABCA4, FJX1, FERMT3, VIPR2, LAPTM5, SAA2, SUSD2, MT2A, ZC2HC1C, TP53, ADRA1B, ADAM28, CADM3, CXCL8, STC2, TOP1MT, TLR4, CCL13, MPZL3, SEPTIN4, RERG, EPAS1, PADI1, SERPINE1, ACTR3C, RPS6KA1, GNA15, RELB, SLC2A9, CPA5, LIF, CA9, NLK, GBX2, MAP7D2, CNIH2, PCDH10, ROS1, ATP2A1, ZNF667, ITGB2, ADGRG2, NOP16, MYO10, JCAD, XCL2, DRG2, MSX2, SAA1, CXCL1, SCX, NXF3, LMNTD2, RGR, DNER, RHBDF2, ARFGEF3, CDA, NCEH1, NOL3, EXO1, RNASEK, PFKFB3, NHERF2, OXER1, C8orf58, SLC2A8, ATP2A3, AK4, B3GALT5, CHRDL2, C3AR1, SARM1, STX11, ITGA8, CXCL6, SLC25A30, CALCOCO2, PI3, CHRNA10, AMZ1, C2orf72, PFKL, NUAK2, PLCB2, P3H2, AGRN, SYNPO, ITGA3, VNN1, RIIAD1, MYH13, COL8A1, CDCA8, CPPED1, MYF5, ALDH3B1, UPK1B, CD38, WWC1, PUS1, CC2D1B, BOLA2, RIPPLY1, MNMIP1, MAFA, HOXA4, INAVA, OR2I1, CDCA3, MYRF, MATN3, F11R, IL12RB1, ERVW-1, CHI3L1, P4HA1, KCNK6, C19orf18, CAMK2N2, GYS1, SLC38A3, DRC9, MANEAL, RASL10B, P2RY11, TGM1, VLDLR, PICK1, PAX7, TTC4, ZIC4, SBSPON, LDHA, TNFRSF8, OCA2, CCL20, NMNAT2, H4C15, NUSAP1, CSF3, ARK2C, ANGPTL4, C5orf46, CSMD3, MGAT3, PPP1R13B, GCH1, DHODH, CADM1, PYCR2, MROH2A, KCNG2, SLC22A3, SLC22A5, ICOSLG, COXFA4L2, TMEM178B, FAM219A, PIMREG, UCN2, PROB1, LOXL2, ARHGEF2, SLC12A8, VCAM1, PAICS, SLC1A4, KIF5C, ISYNA1, IL7R, GRIP1, AKR1B1, PRKCH, CPLANE2, PTPN1, PLOD2, DDIT4

Column: Table_1.XLSX-Differential_deg_up-gene_name
Genes (384): CLDN16, NOL3, MPZL3, CCN4, TBC1D24, ITGA8, CDC25A, IL7R, PFKFB4, RTN4R, MCTP2, KCNS3, ADGRG2, FGF11, TTC13, INAVA, MAP7D2, SLC8A2, ZNF667, ABCC4, PPP1R13B, EPHA10, VNN1, RHBDF2, P2RY11, SLC2A9, CPPED1, NETO2, ARK2C, HCK, GPI, SIK1, PROB1, STX11, QSOX2, MGAT3, CLDN3, BNIP3, ACOT4, RUNDC3A, POP1, ADGRG1, DMBT1, SNRPA, ZFYVE27, ZC3H12A, CARD9, NXNL2, TMEM161A, TPI1, SLC25A30, ACTR3C, AKR1B1, XCL2, ADAP1, ACKR1, OCA2, ALOX15B, CPA5, ADRA1B, TNFRSF8, SHCBP1, SLCO2A1, GSR, ATP2A1, TRAPPC14, EZR, PRKCH, C13orf46, B3GALT5, CCDC183, ADGRL3, CHST15, ITPKA, IL21R, C19orf18, CHRDL2, LZTS3, SLC39A14, ICOSLG, NFKBIE, CXCL1, LOXL2, PDZK1IP1, TP53I11, ZC2HC1C, SAA2, CIROZ, RGS18, SYNPO, ZIC4, ALDOA, PICK1, KCNK6, FJX1, ADAM28, SLC2A6, MT1G, CSMD3, TFCP2L1, PFKFB3, BACE2, PTPN1, C11orf96, SACK1G, LGALS2, ADCY6, PISD, ISYNA1, BAIAP2L2, ABCA4, DDIT4, DDN, S100A1, AIM2, SCX, PLXNA3, TRIB2, CXCL8, OPTN, SERPINE1, GDPGP1, VPS37A, MSC, P4HA1, TOP1MT, OXER1, ALDH3B1, LEP, PCSK6, RIPPLY1, ITGB2, TMEM74B, TSPO, TIPE1, MYO10, SLC7A2, SYNGR3, CEP104, ERVW-1, SAA1, NPAS2, MAFA, NOG, SALL2, CXorf38, GPR157, RIIAD1, ENTPD4, CHRNA10, CMKLR1, WSCD1, CYTIP, CCDC188, LAPTM5, CXCL6, IL12RB1, PLCB2, SHB, LIPH, PYCR2, SLC1A4, CDCA3, PI3, ARHGEF2, CCL20, DEPDC1, SBSPON, CCR10, AANAT, CD14, CSF2, ITGA3, P3H2, AK4, NSG1, ELF3, ATP2A3, ZSWIM4, MROH2A, CCL13, BCOR, CSF3, COMT, NLGN4X, KCNF1, LHFPL2, CAMK2N2, ACHE, APOL5, NEU4, PCDH10, B3GALT2, DRC9, C6orf15, SUSD2, GPRC5A, GBX2, IGFBP7, MYF5, DHODH, TP53, SARDH, EXO1, SPINT1, F11R, KCNT2, MYRF, JCAD, CDA, SLC12A8, CPAMD8, SLC26A5, FGF9, ENO1, RFLNA, THBS1, HJURP, VIPR2, NXF3, CELF5, FERMT3, ARFGEF3, NLK, ANGPTL6, RAPH1, GCH1, SLC22A3, BATF3, PPP1R13L, ANGPTL4, C2orf72, ADGRE2, FAM219A, CLDN1, TMEM178B, C3AR1, MAPK15, MSX2, ATRNL1, CLIC6, NNAT, TMEM132B, UCN2, CADM1, CC2D1B, RNASEK, CA9, NUSAP1, PIMREG, CEMIP2, RGR, BIRC3, CNIH2, SPRED3, DMTN, AGRN, TNFAIP3, SAMD14, MATN3, CDC42EP3, HOOK2, ICAM1, COL4A4, SLC16A3, PPM1H, UPK1B, NPTX2, KIRREL2, VLDLR, EPAS1, AMZ1, KLF16, KIF5C, PCYT1B, DNER, PAX7, CXCL3, SFMBT2, CMYA5, TGM1, RERG, GNA15, MT2A, DARS1, H4C15, CHI3L1, GYS1, IGFBP2, CD38, MANEAL, PPP1R27, PAICS, DRG2, FRY, DIO3, TTC4, PLEKHN1, SLC22A5, PIEZO2, FHAD1, RELB, MARVELD2, LDHA, CCDC63, MNMIP1, ZG16B, CLIC3, RTN1, KCNC3, MACROH2A2, RPS6KA1, LGR5, TLL2, VSNL1, LIF, NFKB2, ARID3B, CDCA8, PUS1, GAPDH, GALNT18, IGFN1, CPLANE2, CXCL5, ANKFN1, FGFBP2, SLC2A1, NCEH1, CALCOCO2, TNS3, OR2I1, C5orf46, ASPHD1, COL8A1, VCAM1, C8orf58, KCNG2, RELT, SLC33A1, CCL2, WWC1, FITM1, ROS1, COXFA4L2, TLR4, MYH13, SARM1, INA, SLC38A3, NMNAT2, ROGDI, TRPA1, STC1, KIAA1191, HOXA4, FZD5, SPOCK2, PFKL, PADI1, KCNE4, MCHR1, STC2, RAB11FIP1, CADM3, CAMK2B, UNC5A, NOP16, BOLA2, RASL10B, PLOD2, NUAK2, ASS1, LMNTD2, NHERF2, PAPOLB, PLXNB3, METTL22, DNASE1L1, RASGRP1, PLA1A, SLC2A8, ZFHX2, GRIP1

Column: Table_2.XLSX-Differetial_deg_down-gene_id; Table_2.XLSX-Differetial_deg_down-gene_name
Genes (241): TMEM255A, NIM1K, NTMT2, ZNF182, MYLIP, GAS7, ISLR, TMEM26, RGL1, FBLN1, SNRNP40, DCN, FAM180B, SLC38A11, CFD, NANOS1, CHL1, LRRK2, TMEM100, NOSTRIN, OLFML3, ZNF214, MMP2, CHRM2, CLCA2, PPM1L, PCDHGC3, PRRX1, FOSB, SBSN, RGS9, FGF18, CUTC, EMCN, HMCN1, PDE7A, MATN4, CD7, CYP39A1, ACKR4, LBR, CACNA1G, PLTP, BMAL2, NEK11, NTNG1, RAP2B, RNASE4, CYS1, ABCC2, RBM46, SLC7A8, SLC1A3, HCAR2, B3GALT1, GRM1, BMP2, SCARA5, CLIC2, WDR86, NPAS3, SH2D1A, MMP27, KAZALD1, OMD, GSN, CILP, CNKSR2, RPIA, PPP1R1B, ART5, GLDN, PRG4, ZCCHC14, P2RY12, CLU, PPM1D, KIAA1328, ARC, ZNF81, SHC4, RAB23, PELI2, WNT11, PKN2, DMKN, SYTL5, SLC7A10, ADCY1, EPHB6, TRIL, CREB5, FRRS1, HTRA3, MASP1, EBF4, SFRP1, AQP7, JUNB, DNAJC5B, ZNF430, SCIN, ZNF438, RNF144A, SMAD9, FOS, CCN5, NR0B1, ZNF436, LRRTM2, CPEB1, OXCT1, ABCD2, FOXQ1, FAM131B, GK, ARHGEF38, OAF, XPNPEP2, OGN, TBX3, SOX4, MFAP2, ITGA9, MFAP4, KHDRBS3, PCDHB6, ZNF845, IL11RA, NOVA1, ZNF157, CD34, FNDC1, COL6A6, ENPP3, GPR39, CDH18, PRRG3, SLC60A1, MSR1, VIT, NLGN1, SNTG1, HOXA10, PTPRN, ST8SIA6, TXNIP, FGD5, C1orf21, SH2D1B, SYT7, RASSF9, GREM2, RAB42, SLIT3, SERPINA5, PTHLH, ADH1C, CLGN, S1PR1, NPR1, RASL12, CCDC107, MAFB, CAPG, GPRASP1, PTN, TSPAN11, FGF16, TMSB15B, ELOVL4, DNASE1L3, PCOLCE, FGF13, CD177, NR4A1, HOXC5, CD248, GASK1A, ESR1, SNED1, TMEM238, CIROP, HRNR, SERF1A, PGA5, BDKRB2, CD55, SLITRK2, CRYM, GPAT3, ZFP36, RXRG, COLEC12, ACE, ADK, EMX2, GPC6, CPXM1, HHIPL2, KBTBD8, SECTM1, ST3GAL5, EPHA5, CTSK, AADACL2, BOLA2B, MSX1, CDKL2, SMARCE1, SYNE3, SLC9A9, CYP27C1, IFIT1, OAS1, VEGFD, CLDN4, EPHA7, SHE, GLIPR2, DNM1, DMRT2, RASSF5, PXDNL, OLFML1, DOCK2, MDK, GPNMB, TCF7, NKX2-2, VWCE, CARD10, OTOA, GAL3ST4, UBE2E3, ZNF503, TRERF1, RBMX2, STARD6, TWIST2, RAMP2

Column: Table_3.XLSX-Sheet1-Gene_names
Genes (54): ABHD12, RPLP2, ARPC4, HSPBP1, PGD, TUBA4A, TBCE, CLN5, ARHGEF12, LDLR, PACSIN3, SUPT5H, MPI, ACP2, TBC1D17, USP24, NR3C1, UBAC2, BZW1, LOX, FSTL1, PIK3C3, TEX264, AHR, SERBP1, LMAN1, IGF2BP1, BOLA2, SBF1, PHLDB2, NHP2, CAPN2, ATP6V1C1, STING1, PDLIM1, PFDN4, C8orf82, CSNK2A2, DHRS7B, FAM3C, CAPNS1, LUZP1, CRADD, OSTF1, ASMTL, ARAF, PYCR3, RPS25, EIF3G, HMGA2, NBAS, INPP1, CYB561D2, DNAJC5
